Paper: PMC12234936
Gene lists read by software from the paper's tables and supplementary files (Rummagene). Names were converted to human gene symbols, whatever the organism studied; row order is not kept.

Column: 10571_2025_Article_1583.nxml-Table_1-Primer_Name
Genes (6): COPS7B CSF3 GAPDH LRRTM4 MED4 NRXN1

Column: 10571_2025_Article_1583.nxml-Table_2-Expose
Genes (12): COPS7B CRYZL1 CSF3 DIPK1C IL26 LOC102724197 LRRTM4 MAGEA3 MED4 NRXN1 TMCC3 TP53I11

Column: 10571_2025_Article_1583.nxml-Table_3-Expose
Genes (9): COPS7B CRYZL1 CSF3 IL26 LRRTM4 MAGEA3 MED4 NRXN1 TMCC3

Column: 10571_2025_1583_MOESM3_ESM.xlsx-Supplementary_material_Table_1-123_plasma_proteins_significantly_associated_with_VaD_P_0_05
Genes (123): ADAM32 AHSG ALCAM AMY2A AMY2B ANGPTL1 APMAP APOB APOE ARID1A ARL1 ARPC1B ARPC5 B4GALT7 BCAN BIN1 BIRC2 BPHL C1QBP C1orf56 C5 CA13 CASS4 CCL22 CD27 CLCA2 COL11A2 COMT COPS7B CRYZL1 CSF3 CXCL1 CXCL13 DBNL DCUN1D5 DIPK1C EBI3 EIF2AK4 ELMO1 ERAP2 FGF19 FKBP6 FN1 FTMT GFRA1 GNPNAT1 H6PD HDGFL3 HPGD HSPA1B IGFBP3 IL20RB IL26 ING4 KRT19 LAMC2 LAMTOR2 LCN1 LGMN LOC102724197 LRRN1 LRRTM4 MAGEA3 MAN1C1 MED4 MPZ MSH2 NMT2 NQO1 NRXN1 NTNG1 NUDT12 OTC PAPSS1 PCDHGA1 PGLYRP1 PHGDH PHPT1 PIP PLA2G7 PLVAP PPBP PPIC PROC PRSS2 PSD2 PSG5 PSME1 PSME2 QSOX2 RAB14 RACGAP1 RDH16 RELL1 RFESD RIC3 RIDA RPS19 RPS3A RPS5 RPS6KB1 S100A12 S100P SELENOM SNRPF SNX4 SPART SPOCK3 SRP19 TBCA TFF2 TLR3 TMCC3 TP53I11 TPI1 TREM1 TREM2 UBE2L6 USP21 USP25 VARS1 YBX2 ZP4

Column: 10571_2025_1583_MOESM3_ESM.xlsx-Supplementary_material_Table_2-Unnamed_6
Genes (17): APOE COL4A2 ERCC1 FSTL4 GPC5 GPR37L1 GTSF1 IGSF23 MAD2L1 MAP3K7 MBL2 MZT1 NXPE2 PLPP3 RASSF2 SALL1 TRIM61
